Paper: PMC11668244
Gene lists read by software from the paper's tables and supplementary files (Rummagene). Names were converted to human gene symbols, whatever the organism studied; row order is not kept.

Column: cs4c04010_si_001.pdf-1-S14
Genes (11): RPS15 RPS16 RPS17 RPS18 RPS19 RPS20 RPS21 RPS23 RPS24 RPS25 RPS26
